Paper: PMC9381844 (part 2 of 3)
Source: Rummagene, which extracts columns of genes from supplementary tables. Genes are given as human symbols even where the study used another organism, and not in the table's order.

Column: Table_1.xlsx-Supplement_Table_1-Unnamed_74
Caption: component sets, immunogenic death, and EMT gene sets into our analysis, as shown in **Supplementary Table S1**  Click here for additional data file
Genes (13): CKM, IL32, PCCA, EEF2, GPC4, NDUFB1, CSTL1, ACOT12, NUDT13, PLCB2, FREM3, IGSF10, CSF3

Column: Table_1.xlsx-Supplement_Table_1-Unnamed_75
Caption: component sets, immunogenic death, and EMT gene sets into our analysis, as shown in **Supplementary Table S1**  Click here for additional data file
Genes (13): CSH1, GPC1, GPC5, PCCB, CKMT2, CRAT, PLCB3, CTSA, POMP, TNFRSF10C, NDUFS5, ANOS1, EEF2K

Column: Table_1.xlsx-Supplement_Table_1-Unnamed_76
Caption: component sets, immunogenic death, and EMT gene sets into our analysis, as shown in **Supplementary Table S1**  Click here for additional data file
Genes (13): B4GALNT1, PDXK, AGPAT1, GPC2, NUDT1, GPC6, NDUFB5, IL22RA1, EGFR, KCP, CKMT1A, CSH2, CTSB

Column: Table_1.xlsx-Supplement_Table_1-Unnamed_77
Caption: component sets, immunogenic death, and EMT gene sets into our analysis, as shown in **Supplementary Table S1**  Click here for additional data file
Genes (13): KYNU, RAP1A, CSHL1, GPC3, CTSC, NNT, EIF2AK2, SLC2A1, MAPDA, BMPR1A, LAMA1, HSPG2, ACOX1

Column: Table_1.xlsx-Supplement_Table_1-Unnamed_78
Caption: component sets, immunogenic death, and EMT gene sets into our analysis, as shown in **Supplementary Table S1**  Click here for additional data file
Genes (13): CXCR5, PTGS2, CTSD, SLC2A2, ACOX2, EIF2AK3, AHCYL1, DDX31, NDUFS1, GPC4, LAMA2, CTF1, SLC7A5

Column: Table_1.xlsx-Supplement_Table_1-Unnamed_79
Caption: component sets, immunogenic death, and EMT gene sets into our analysis, as shown in **Supplementary Table S1**  Click here for additional data file
Genes (13): NDUFV1, GPC5, CX3CL1, ENTPD7, PANK2, STK11, ACOX3, SLC2A3, CXCR3, CTSE, EIF2S1, LAMA3, LIAS

Column: Table_1.xlsx-Supplement_Table_1-Unnamed_80
Caption: component sets, immunogenic death, and EMT gene sets into our analysis, as shown in **Supplementary Table S1**  Click here for additional data file
Genes (13): NDUFS2, SYT5, CTSF, GPC6, PANK3, EIF4EBP1, CXCL1, LAMA4, CAV1, IFNA8, LIPT1, ENTPD8, SLC2A4

Column: Table_1.xlsx-Supplement_Table_1-Unnamed_81
Caption: component sets, immunogenic death, and EMT gene sets into our analysis, as shown in **Supplementary Table S1**  Click here for additional data file
Genes (13): NDUFA10, EIF4G1, TALDO1, GSR, PANK4, GREM1, LAMA5, CTSG, NFYB, GSTZ1, IL17REL, SLC2A5, CXCL10

Column: Table_1.xlsx-Supplement_Table_1-Unnamed_82
Caption: component sets, immunogenic death, and EMT gene sets into our analysis, as shown in **Supplementary Table S1**  Click here for additional data file
Genes (13): ERBB2, IFNB1, CTSH, LHPP, CXCL11, TKT, ACP5, NDUFA9, LAMB1, SLC45A2, GYG2, CREBBP, GRIFIN

Column: Table_1.xlsx-Supplement_Table_1-Unnamed_83
Caption: component sets, immunogenic death, and EMT gene sets into our analysis, as shown in **Supplementary Table S1**  Click here for additional data file
Genes (13): CTSK, LAMB2, CXCL12, CD36, VAMP2, NUDT15, IFNAR1, HPX, ERN1, GYS1, AIMP1, NDUFA5, NADK

Column: Table_1.xlsx-Supplement_Table_1-Unnamed_84
Caption: component sets, immunogenic death, and EMT gene sets into our analysis, as shown in **Supplementary Table S1**  Click here for additional data file
Genes (13): NUDT16, CDS1, PARP4, CTSL, LGALSL, GYS2, CXCL13, ERO1A, AIMP2, LAMB3, MLXIPL, TNFRSF1B, NDUFS3

Column: Table_1.xlsx-Supplement_Table_1-Unnamed_85
Caption: component sets, immunogenic death, and EMT gene sets into our analysis, as shown in **Supplementary Table S1**  Click here for additional data file
Genes (13): ITLN1, LAMB4, ADIPOR1, PTGIS, CCL17, HAS1, CXCL14, FADD, CDS2, NDUFV2, EEF1E1, CTSO, CTPS2

Column: Table_1.xlsx-Supplement_Table_1-Unnamed_86
Caption: component sets, immunogenic death, and EMT gene sets into our analysis, as shown in **Supplementary Table S1**  Click here for additional data file
Genes (13): MCCC1, PC, ITLN2, CXCL2, LAMC1, SUPT20H, IFNL1, RRM2B, ADIPOR2, CTSS, HAS2, NDUFS8, UGCG

Column: Table_1.xlsx-Supplement_Table_1-Unnamed_87
Caption: component sets, immunogenic death, and EMT gene sets into our analysis, as shown in **Supplementary Table S1**  Click here for additional data file
Genes (13): FAS, HAS3, GNG2, CETP, CXCL3, DCTPP1, LAMC2, IL16, LGALS1, MCCC2, NDUFS7, RBP1, CTSV

Column: Table_1.xlsx-Supplement_Table_1-Unnamed_88
Caption: component sets, immunogenic death, and EMT gene sets into our analysis, as shown in **Supplementary Table S1**  Click here for additional data file
Genes (13): ACOT9, HEXA, MTR, NUDT18, FKBP1A, CTSW, ADRA2C, COXFA4, CXCL5, RBP2, LAMC3, LGALS12, IL33R

Column: Table_1.xlsx-Supplement_Table_1-Unnamed_89
Caption: component sets, immunogenic death, and EMT gene sets into our analysis, as shown in **Supplementary Table S1**  Click here for additional data file
Genes (13): NUDT9, LGALS13, RBP4, CTSZ, CACNA2D2, NDUFS6, MAT1A, HEXB, CXCL6, LGI1, FKBP1B, ILK, CCNC

Column: Table_1.xlsx-Supplement_Table_1-Unnamed_90
Caption: component sets, immunogenic death, and EMT gene sets into our analysis, as shown in **Supplementary Table S1**  Click here for additional data file
Genes (12): EGLN1, UGT8, NDUFV3, SDC1, HMMR, LGI2, CCL25, FOS, LGALS14, ARL2BP, CXCL8, ALDH6A1

Column: Table_1.xlsx-Supplement_Table_1-Unnamed_91
Caption: component sets, immunogenic death, and EMT gene sets into our analysis, as shown in **Supplementary Table S1**  Click here for additional data file
Genes (12): NDUFA8, FOXO1, SDC2, CACNA1C, ILDR2, BCHE, MTAP, LGI3, NDST1, CXCL9, EGLN2, LGALS16

Column: Table_1.xlsx-Supplement_Table_1-Unnamed_92
Caption: component sets, immunogenic death, and EMT gene sets into our analysis, as shown in **Supplementary Table S1**  Click here for additional data file
Genes (12): LGI4, CXCR1, GLP1R, EGLN3, NDUFS4, FOXO3, NDST2, CIDEA, LGALS2, SDC3, MTRR, DHH

Column: Table_1.xlsx-Supplement_Table_1-Unnamed_93
Caption: component sets, immunogenic death, and EMT gene sets into our analysis, as shown in **Supplementary Table S1**  Click here for additional data file
Genes (12): SDC4, IL36RN, LGALS3, LRG1, AKAP5, GAA, EBI3, OGDH, HK1, NAALAD2, CLOCK, ELANE

Column: Table_1.xlsx-Supplement_Table_1-Unnamed_94
Caption: component sets, immunogenic death, and EMT gene sets into our analysis, as shown in **Supplementary Table S1**  Click here for additional data file
Genes (12): F10, EDA, LGALS4, DLST, SLC5A6, CPNE1, NNMT, IL34, HK2, GAA, LTBP1, KCNS3

Column: Table_1.xlsx-Supplement_Table_1-Unnamed_95
Caption: component sets, immunogenic death, and EMT gene sets into our analysis, as shown in **Supplementary Table S1**  Click here for additional data file
Genes (12): F12, NQO1, IQGAP1, LTBP2, LRP12, DLAT, HK3, GABARAP, CPNE3, TGFB1, LGALS7, EGF

Column: Table_1.xlsx-Supplement_Table_1-Unnamed_96
Caption: component sets, immunogenic death, and EMT gene sets into our analysis, as shown in **Supplementary Table S1**  Click here for additional data file
Genes (12): CPNE6, IFNG, LTBP3, GABARAP, PDHA1, HYAL2, F13A1, SLC23A1, OAT, KCNB1, LGALS8, EGFL6

Column: Table_1.xlsx-Supplement_Table_1-Unnamed_97
Caption: component sets, immunogenic death, and EMT gene sets into our analysis, as shown in **Supplementary Table S1**  Click here for additional data file
Genes (12): LGALS9, PDHB, IDS, OAZ2, CPNE7, LTBP4, GABARAPL1, SLC23A2, KCNG2, IL19, F13B, EGFL7

Column: Table_1.xlsx-Supplement_Table_1-Unnamed_98
Caption: component sets, immunogenic death, and EMT gene sets into our analysis, as shown in **Supplementary Table S1**  Click here for additional data file
Genes (12): OAZ3, ACACB, TCN1, ILKAP, MATN1, LGALS9B, PDHX, IDUA, EGFL8, GABARAPL1, F2, GNB5

Column: Table_1.xlsx-Supplement_Table_1-Unnamed_99
Caption: component sets, immunogenic death, and EMT gene sets into our analysis, as shown in **Supplementary Table S1**  Click here for additional data file
Genes (12): PDK1, BMP2K, F7, NUP160, LGALS9C, TCN2, POMC, MATN2, EPGN, RAPGEF3, OAZ1, GABARAPL2

Column: Table_1.xlsx-Supplement_Table_1-Unnamed_100
Caption: component sets, immunogenic death, and EMT gene sets into our analysis, as shown in **Supplementary Table S1**  Click here for additional data file
Genes (12): GABARAPL2, CLPS, MATN3, SNAP25, LMAN1, DBT, PFKM, PDK2, SLC19A2, EPO, F9, CCR10

Column: Table_1.xlsx-Supplement_Table_1-Unnamed_101
Caption: component sets, immunogenic death, and EMT gene sets into our analysis, as shown in **Supplementary Table S1**  Click here for additional data file
Genes (12): PRSS1, LMAN1L, STXBP1, FAM20A, PDK3, BCKDHA, GAPDH, EREG, PFKL, COQ3, MATN4, ILDR1

Column: Table_1.xlsx-Supplement_Table_1-Unnamed_102
Caption: component sets, immunogenic death, and EMT gene sets into our analysis, as shown in **Supplementary Table S1**  Click here for additional data file
Genes (12): EPO, FAM20B, FASLG, GAPDH, PFKP, COQ6, MEPE, BCKDHB, PRSS3, MBL2, CACNA1D, PDK4

Column: Table_1.xlsx-Supplement_Table_1-Unnamed_103
Caption: component sets, immunogenic death, and EMT gene sets into our analysis, as shown in **Supplementary Table S1**  Click here for additional data file
Genes (12): PDP1, AZIN1, CCR7, MFAP1, ABCC8, MUC1, PRKACA, GNAI3, FGF1, FAM20C, TTR, COQ7

Column: Table_1.xlsx-Supplement_Table_1-Unnamed_104
Caption: component sets, immunogenic death, and EMT gene sets into our analysis, as shown in **Supplementary Table S1**  Click here for additional data file
Genes (12): ACACA, SLC25A21, MFAP2, VNN1, FGF10, HABP2, MUC12, PDP2, PRKACB, IL17C, CYP1A1, GNAI3

Column: Table_1.xlsx-Supplement_Table_1-Unnamed_105
Caption: component sets, immunogenic death, and EMT gene sets into our analysis, as shown in **Supplementary Table S1**  Click here for additional data file
Genes (12): MUC13, VNN2, MFAP3, IL23A, CYP1A2, ITPR2, HMSD, PRKACG, FGF11, PPARD, RACK1, OGDH

Column: Table_1.xlsx-Supplement_Table_1-Unnamed_106
Caption: component sets, immunogenic death, and EMT gene sets into our analysis, as shown in **Supplementary Table S1**  Click here for additional data file
Genes (12): RXRA, ITPR1, DLST, FGF12, RACK1, MUC15, CCR5, CYP1B1, HPSE, MFAP4, KERA, GC

Column: Table_1.xlsx-Supplement_Table_1-Unnamed_107
Caption: component sets, immunogenic death, and EMT gene sets into our analysis, as shown in **Supplementary Table S1**  Click here for additional data file
Genes (12): IL7, GOPC, KHK, HPSE2, MFAP5, CYP27A1, LRAT, DLAT, MUC16, PPP2R5D, FGF13, SUCLA2

Column: Table_1.xlsx-Supplement_Table_1-Unnamed_108
Caption: component sets, immunogenic death, and EMT gene sets into our analysis, as shown in **Supplementary Table S1**  Click here for additional data file
Genes (12): EPOR, FGF14, MFGE8, AMN, GOPC, STX1A, SUCLG2, CYP46A1, PDHA1, HRG, MUC17, PHKA1

Column: Table_1.xlsx-Supplement_Table_1-Unnamed_109
Caption: component sets, immunogenic death, and EMT gene sets into our analysis, as shown in **Supplementary Table S1**  Click here for additional data file
Genes (12): MUC19, FGF16, CYP4B1, PHKA2, HTRA1, CCL13, SCO1, MGP, PARP9, GRID1, RAPGEF4, PDHB

Column: Table_1.xlsx-Supplement_Table_1-Unnamed_110
Caption: component sets, immunogenic death, and EMT gene sets into our analysis, as shown in **Supplementary Table S1**  Click here for additional data file
Genes (12): KCNC2, SCO2, IL2RG, BCO1, GRID1, CYP4A11, MUC2, FGF17, HTRA3, MMRN1, PHKB, PDHX

Column: Table_1.xlsx-Supplement_Table_1-Unnamed_111
Caption: component sets, immunogenic death, and EMT gene sets into our analysis, as shown in **Supplementary Table S1**  Click here for additional data file
Genes (11): SUCLG1, SLC25A15, PHKG1, MMRN2, GRID2, CYP51A1, IL31RA, HTRA4, BCO2, MUC20, FGF18

Column: Table_1.xlsx-Supplement_Table_1-Unnamed_112
Caption: component sets, immunogenic death, and EMT gene sets into our analysis, as shown in **Supplementary Table S1**  Click here for additional data file
Genes (11): HYAL1, GRID2, GSTO2, FGF19, TNFAIP6, PHKG2, MXRA5, MUC21, SLC25A2, SURF1, CYP7A1

Column: Table_1.xlsx-Supplement_Table_1-Unnamed_113
Caption: component sets, immunogenic death, and EMT gene sets into our analysis, as shown in **Supplementary Table S1**  Click here for additional data file
Genes (11): CYP7B1, TRAP1, HYAL2, NDNF, OTC, MMAA, HDAC1, PRPS1, IFNL2, FGF2, MUC22

Column: Table_1.xlsx-Supplement_Table_1-Unnamed_114
Caption: component sets, immunogenic death, and EMT gene sets into our analysis, as shown in **Supplementary Table S1**  Click here for additional data file
Genes (11): NELL1, MUC3A, FGF20, PRPS2, HYAL3, UCP1, DAO, MMAB, BMP1, HDAC6, CYP8B1

Column: Table_1.xlsx-Supplement_Table_1-Unnamed_115
Caption: component sets, immunogenic death, and EMT gene sets into our analysis, as shown in **Supplementary Table S1**  Click here for additional data file
Genes (11): HYAL4, NMNAT1, UCP2, HGS, DDO, PRPS1L1, FGF21, MUC4, CYP2C8, IL12RB1, NELL2

Column: Table_1.xlsx-Supplement_Table_1-Unnamed_116
Caption: component sets, immunogenic death, and EMT gene sets into our analysis, as shown in **Supplementary Table S1**  Click here for additional data file
Genes (11): FGF22, CYP2C9, NID1, NMNAT2, ITIH1, PAH, SLC25A27, HIF1A, MUC5AC, PKLR, TNFAIP8

Column: Table_1.xlsx-Supplement_Table_1-Unnamed_117
Caption: component sets, immunogenic death, and EMT gene sets into our analysis, as shown in **Supplementary Table S1**  Click here for additional data file
Genes (11): NID2, MUC5B, PNPO, PCBD1, HSP90AB1, LALBA, UQCRC1, IL4R, FGF23, ITIH2, CYP2C19

Column: Table_1.xlsx-Supplement_Table_1-Unnamed_118
Caption: component sets, immunogenic death, and EMT gene sets into our analysis, as shown in **Supplementary Table S1**  Click here for additional data file
Genes (10): RDH11, TNFRSF6B, PNMT, CYP4F2, LCT, FGF3, HSPA5, UQCRC2, ITIH3, MUC6

Column: Table_1.xlsx-Supplement_Table_1-Unnamed_119
Caption: component sets, immunogenic death, and EMT gene sets into our analysis, as shown in **Supplementary Table S1**  Click here for additional data file
Genes (11): ITIH4, UQCRB, LUM, MUC7, PAPSS1, CYP4F3, TIPE1, RFK, NPNT, HSPA8, FGF4

Column: Table_1.xlsx-Supplement_Table_1-Unnamed_120
Caption: component sets, immunogenic death, and EMT gene sets into our analysis, as shown in **Supplementary Table S1**  Click here for additional data file
Genes (11): UQCRH, NTN1, THTPA, HSPB8, PYCR1, TNFRSF10B, ITIH5, FGF5, CYP4F11, GAA, MUC8

Column: Table_1.xlsx-Supplement_Table_1-Unnamed_121
Caption: component sets, immunogenic death, and EMT gene sets into our analysis, as shown in **Supplementary Table S1**  Click here for additional data file
Genes (11): IFNL3, PRODH, FGF6, MAN2B1, CYP2J2, MUCL1, AGRN, UQCRFS1, IFNG, ITIH6, NTN3

Column: Table_1.xlsx-Supplement_Table_1-Unnamed_122
Caption: component sets, immunogenic death, and EMT gene sets into our analysis, as shown in **Supplementary Table S1**  Click here for additional data file
Genes (11): CYP11B1, LRP10, FGF7, UQCRQ, PSMC5, NTN4, IKBKB, KAZALD1, OVGP1, CCL5, MAN2B2

Column: Table_1.xlsx-Supplement_Table_1-Unnamed_123
Caption: component sets, immunogenic death, and EMT gene sets into our analysis, as shown in **Supplementary Table S1**  Click here for additional data file
Genes (11): MAN2C1, KNG1, PARM1, PSMA8, UQCR10, CYP11B2, CXCL6, FGF8, LRP8, IKBKE, NTN5

Column: Table_1.xlsx-Supplement_Table_1-Unnamed_124
Caption: component sets, immunogenic death, and EMT gene sets into our analysis, as shown in **Supplementary Table S1**  Click here for additional data file
Genes (11): IL24, UQCR11, NTNG1, KY, CXCL1, NMNAT3, PLXDC1, SLC25A11, CYP21A2, FGF9, ALDH4A1

Column: Table_1.xlsx-Supplement_Table_1-Unnamed_125
Caption: component sets, immunogenic death, and EMT gene sets into our analysis, as shown in **Supplementary Table S1**  Click here for additional data file
Genes (11): CPT1A, IRGM, PPCS, CCR3, OCA2, NTNG2, PLXDC2, P3H1, MANBA, ACAD9, FGFBP1

Column: Table_1.xlsx-Supplement_Table_1-Unnamed_126
Caption: component sets, immunogenic death, and EMT gene sets into our analysis, as shown in **Supplementary Table S1**  Click here for additional data file
Genes (11): TNFSF11, PLXNA1, RPS4Y2, NDUFAF4, TPK1, ITGA3, FGFBP2, P3H2, MDH1, CPT2, OIT3

Column: Table_1.xlsx-Supplement_Table_1-Unnamed_127
Caption: component sets, immunogenic death, and EMT gene sets into our analysis, as shown in **Supplementary Table S1**  Click here for additional data file
Genes (11): VKORC1, OTOG, CYP17A1, PLXNA2, SLC6A7, ITGA6, FGFBP3, P3H3, CSF1R, NUBPL, MDH2

Column: Table_1.xlsx-Supplement_Table_1-Unnamed_128
Caption: component sets, immunogenic death, and EMT gene sets into our analysis, as shown in **Supplementary Table S1**  Click here for additional data file
Genes (11): VEGFD, IL21, SLC6A8, ITGB1, PLXNA3, MGAM, LOX, OTOL1, NDUFB11, PPCDC, CPT1B

Column: Table_1.xlsx-Supplement_Table_1-Unnamed_129
Caption: component sets, immunogenic death, and EMT gene sets into our analysis, as shown in **Supplementary Table S1**  Click here for additional data file
Genes (11): COX18, LOXL1, FLAD1, ITGB4, PLXNA4, PAPLN, FLG, OGN, SLC6A11, CYP19A1, IL1RAP

Column: Table_1.xlsx-Supplement_Table_1-Unnamed_130
Caption: component sets, immunogenic death, and EMT gene sets into our analysis, as shown in **Supplementary Table S1**  Click here for additional data file
Genes (11): ITPR1, NADSYN1, PLXNB1, MED17, TACO1, ABCC5, IL12RB2, FLG2, LOXL2, SLC6A12, PCOLCE

Column: Table_1.xlsx-Supplement_Table_1-Unnamed_131
Caption: component sets, immunogenic death, and EMT gene sets into our analysis, as shown in **Supplementary Table S1**  Click here for additional data file
Genes (11): LDHAL6A, NUP107, CCL1, RUBCN, FLT3LG, PCOLCE2, MED7, LOXL3, PLXNB2, FPGS, AHCY

Column: Table_1.xlsx-Supplement_Table_1-Unnamed_132
Caption: component sets, immunogenic death, and EMT gene sets into our analysis, as shown in **Supplementary Table S1**  Click here for additional data file
Genes (11): NUP153, FRZB, ATG13, SECISBP2, LOXL4, NDUFA11, PLXNB3, SPTLC3, IL17RA, POMZP3, AASDHPPT

Column: Table_1.xlsx-Supplement_Table_1-Unnamed_133
Caption: component sets, immunogenic death, and EMT gene sets into our analysis, as shown in **Supplementary Table S1**  Click here for additional data file
Genes (11): SLC19A3, EEFSEC, ATG14, CCR1, PLXNC1, ECSIT, LPA, FITM2, POSTN, FST, NUP214

Column: Table_1.xlsx-Supplement_Table_1-Unnamed_134
Caption: component sets, immunogenic death, and EMT gene sets into our analysis, as shown in **Supplementary Table S1**  Click here for additional data file
Genes (11): PHGDH, PXDN, IL1RN, MASP1, NDUFAF3, PLXND1, KIF5B, SLC9A1, SLC46A1, FSTL1, CCN2

Column: Table_1.xlsx-Supplement_Table_1-Unnamed_135
Caption: component sets, immunogenic death, and EMT gene sets into our analysis, as shown in **Supplementary Table S1**  Click here for additional data file
Genes (11): CYP2R1, PSPH, KLHL24, FSTL3, PCYT1A, TNFRSF11B, PXDNL, MASP2, COX16, OPRPN, NUP37

Column: Table_1.xlsx-Supplement_Table_1-Unnamed_136
Caption: component sets, immunogenic death, and EMT gene sets into our analysis, as shown in **Supplementary Table S1**  Click here for additional data file
Genes (11): REG1A, NAXE, GDF1, COX19, RELN, TNFRSF14, PSAT1, MEP1A, PCYT1B, NUP43, LAMP1

Column: Table_1.xlsx-Supplement_Table_1-Unnamed_137
Caption: component sets, immunogenic death, and EMT gene sets into our analysis, as shown in **Supplementary Table S1**  Click here for additional data file
Genes (11): REG1B, LAMP2, SLC5A5, COQ10A, RSPO1, NUP50, ALDH1L2, GDF10, MID1IP1, IL13, MEP1B

Column: Table_1.xlsx-Supplement_Table_1-Unnamed_138
Caption: component sets, immunogenic death, and EMT gene sets into our analysis, as shown in **Supplementary Table S1**  Click here for additional data file
Genes (11): MAP1LC3A, NUP62, MMP1, MMADHC, AANAT, GDF11, COQ10B, REG3A, ALDH7A1, IL2RB, RSPO2

Column: Table_1.xlsx-Supplement_Table_1-Unnamed_139
Caption: component sets, immunogenic death, and EMT gene sets into our analysis, as shown in **Supplementary Table S1**  Click here for additional data file
Genes (11): MMP10, PIPOX, DAB1, GDF15, RSPO3, REG3G, CD320, BMP8B, NUP88, D2HGDH, MAP1LC3B

Column: Table_1.xlsx-Supplement_Table_1-Unnamed_140
Caption: component sets, immunogenic death, and EMT gene sets into our analysis, as shown in **Supplementary Table S1**  Click here for additional data file
Genes (11): MAP1LC3C, GDF2, CTRB2, RSPO4, GNPAT, OMD, CCL2, AGMAT, MMP11, ADHFE1, REG4

Column: Table_1.xlsx-Supplement_Table_1-Unnamed_141
Caption: component sets, immunogenic death, and EMT gene sets into our analysis, as shown in **Supplementary Table S1**  Click here for additional data file
Genes (11): CUBN, L2HGDH, MLYCD, IL24, GDF3, SBSPON, SDC1, SRM, MAP2K7, MMP12, PPP2CA

Column: Table_1.xlsx-Supplement_Table_1-Unnamed_142
Caption: component sets, immunogenic death, and EMT gene sets into our analysis, as shown in **Supplementary Table S1**  Click here for additional data file
Genes (11): SLIT1, MMP13, SMS, IL18RAP, NDUFAF2, SDC2, DECR1, GDF5, DHFR2, PPP2CB, MAPK1

Column: Table_1.xlsx-Supplement_Table_1-Unnamed_143
Caption: component sets, immunogenic death, and EMT gene sets into our analysis, as shown in **Supplementary Table S1**  Click here for additional data file
Genes (11): TGFBI, TMEM126B, GDF6, SLIT2, HSPG2, SDC3, GPC2, DGAT1, MMP14, AGXT, MAPK3

Column: Table_1.xlsx-Supplement_Table_1-Unnamed_144
Caption: component sets, immunogenic death, and EMT gene sets into our analysis, as shown in **Supplementary Table S1**  Click here for additional data file
Genes (11): MAPK8, GPIHBP1, SDC4, MMP15, SQOR, PDPR, ACAN, ALDH3B1, GDF7, TNFSF10, SLIT3

Column: Table_1.xlsx-Supplement_Table_1-Unnamed_145
Caption: component sets, immunogenic death, and EMT gene sets into our analysis, as shown in **Supplementary Table S1**  Click here for additional data file
Genes (11): LMBRD1, SUOX, ALDH3B2, SLC25A14, GDF9, SEMA3A, TNFRSF11A, MMP16, MAPK8IP1, NCAN, SMOC1

Column: Table_1.xlsx-Supplement_Table_1-Unnamed_146
Caption: component sets, immunogenic death, and EMT gene sets into our analysis, as shown in **Supplementary Table S1**  Click here for additional data file
Genes (11): MAPK9, SMOC2, UCP3, VCAN, HSD17B1, GDNF, MMACHC, MMP17, SEMA3B, CXCL5, DARS1

Column: Table_1.xlsx-Supplement_Table_1-Unnamed_147
Caption: component sets, immunogenic death, and EMT gene sets into our analysis, as shown in **Supplementary Table S1**  Click here for additional data file
Genes (11): MBTPS2, MOCOS, SNED1, SEMA3C, ETFDH, EPRS1, PGK1, GH1, MMP19, HSD17B2, IL5RA

Column: Table_1.xlsx-Supplement_Table_1-Unnamed_148
Caption: component sets, immunogenic death, and EMT gene sets into our analysis, as shown in **Supplementary Table S1**  Click here for additional data file
Genes (11): TNFSF9, HAGH, PGK2, IARS1, SPARC, GH2, HSD17B3, MMP2, NFS1, SEMA3D, MLST8

Column: Table_1.xlsx-Supplement_Table_1-Unnamed_149
Caption: component sets, immunogenic death, and EMT gene sets into our analysis, as shown in **Supplementary Table S1**  Click here for additional data file
Genes (10): MMP20, HSD17B4, MTMR14, IL36R, PGM1, KARS1, NUDT12, HBEGF, SEMA3E, SPARCL1

Column: Table_1.xlsx-Supplement_Table_1-Unnamed_150
Caption: component sets, immunogenic death, and EMT gene sets into our analysis, as shown in **Supplementary Table S1**  Click here for additional data file
Genes (9): MTOR, PARP10, SPON1, SEMA3F, TNFRSF13C, BGN, HCFC1, HSD17B8, MMP21

Column: Table_1.xlsx-Supplement_Table_1-Unnamed_151
Caption: component sets, immunogenic death, and EMT gene sets into our analysis, as shown in **Supplementary Table S1**  Click here for additional data file
Genes (9): HCFC2, IL36G, MYC, SPON2, DHCR7, PARP14, DCN, MMP23B, SEMA3G

Column: Table_1.xlsx-Supplement_Table_1-Unnamed_152
Caption: component sets, immunogenic death, and EMT gene sets into our analysis, as shown in **Supplementary Table S1**  Click here for additional data file
Genes (10): NAF1, PYGL, SPP1, CBR1, SEMA4A, MMP24, IL15RA, RARS1, PARP16, HGF

Column: Table_1.xlsx-Supplement_Table_1-Unnamed_153
Caption: component sets, immunogenic death, and EMT gene sets into our analysis, as shown in **Supplementary Table S1**  Click here for additional data file
Genes (9): DHCR24, PYGM, TNFRSF21, SRPX, SEMA4B, HGFAC, MMP25, NAMPT, PARP6

Column: Table_1.xlsx-Supplement_Table_1-Unnamed_154
Caption: component sets, immunogenic death, and EMT gene sets into our analysis, as shown in **Supplementary Table S1**  Click here for additional data file
Genes (10): NBR1, SRPX2, HHIP, MMP26, PYGB, CXCL8, PARP8, TDO2, HSD11B1, SEMA4C

Column: Table_1.xlsx-Supplement_Table_1-Unnamed_155
Caption: component sets, immunogenic death, and EMT gene sets into our analysis, as shown in **Supplementary Table S1**  Click here for additional data file
Genes (9): IL22RA2, SERINC3, NCKAP1, PGAM1, SEMA4D, HRNR, HSD11B2, MMP27, PDZD11

Column: Table_1.xlsx-Supplement_Table_1-Unnamed_156
Caption: component sets, immunogenic death, and EMT gene sets into our analysis, as shown in **Supplementary Table S1**  Click here for additional data file
Genes (10): PGAM2, SEMA4F, TIPE2, EBP, SVEP1, SERINC1, NFE2L2, MMP28, IFNA1, RFT1

Column: Table_1.xlsx-Supplement_Table_1-Unnamed_157
Caption: component sets, immunogenic death, and EMT gene sets into our analysis, as shown in **Supplementary Table S1**  Click here for additional data file
Genes (10): ACAT1, SEMA4G, IFNA10, PLB1, BPGM, TECTA, HADHA, IL18R1, MMP3, NFKB1

Column: Table_1.xlsx-Supplement_Table_1-Unnamed_158
Caption: component sets, immunogenic death, and EMT gene sets into our analysis, as shown in **Supplementary Table S1**  Click here for additional data file
Genes (10): IFNA13, NKX2-3, NAPRT, TECTB, SEMA5A, TST, IFNLR1, MMP7, PCK1, HADHB

Column: Table_1.xlsx-Supplement_Table_1-Unnamed_159
Caption: component sets, immunogenic death, and EMT gene sets into our analysis, as shown in **Supplementary Table S1**  Click here for additional data file
Genes (10): CXCR6, IFNA14, MMP8, PCK2, SEMA5B, NLRC4, ECHS1, TGFBI, TMLHE, SLC22A13

Column: Table_1.xlsx-Supplement_Table_1-Unnamed_160
Caption: component sets, immunogenic death, and EMT gene sets into our analysis, as shown in **Supplementary Table S1**  Click here for additional data file
Genes (10): SEMA6A, THBS1, UBIAD1, MMP9, NPC1, IFNA16, EHHADH, TXNRD1, CCL3L3, PAPSS1

Column: Table_1.xlsx-Supplement_Table_1-Unnamed_161
Caption: component sets, immunogenic death, and EMT gene sets into our analysis, as shown in **Supplementary Table S1**  Click here for additional data file
Genes (10): VKORC1L1, NRG1, IFNA17, SEMA6B, PRELP, ETNK1, TNFRSF1A, NGLY1, TSHB, THBS2

Column: Table_1.xlsx-Supplement_Table_1-Unnamed_162
Caption: component sets, immunogenic death, and EMT gene sets into our analysis, as shown in **Supplementary Table S1**  Click here for additional data file
Genes (10): NRG2, TYRP1, MTHFD2L, IL17RE, OGFOD1, ETNK2, SEMA6C, IFNA2, THBS3, PC
